Gene lists read by software from the paper's tables and supplementary files (Rummagene). Names were converted to human gene symbols, whatever the organism studied; row order is not kept.

Genes (15): HIF1A, APLNR, TLR2, CCL13, CSF2, CXCL3, CCL20, IL1B, CCRL2, CXCL8, CXCL1, CXCL10, IL16, CXCL9, CCL11
Column: 13046_2024_Article_3096.nxml-Table_2-Gene_name

Paper: PMC11184778
